Paper: PMC2717845
Gene lists read by software from the paper's tables and supplementary files (Rummagene). Names were converted to human gene symbols, whatever the organism studied; row order is not kept.

Column: bmi-2007-447.nxml--Gene
Caption: numbers of longSAGE tags generated and library names are given in Tables 1 and **2**  Highly expressed genes with membrane-bound gene products up-regulated in normal cervical tissue. Up-regulated gene expression, from CINI and/or CINIII, ≥2-foldACTR3DSG1GJB2PTPNS1NIPODZ2UPK1AFLJ32028CACNA2D3TMEM54LYPD3MALPSCAQSCN6C3orf28TMPRSS11BEMP1LYNX1TMEM45BTGFAFGFR2EPHA1RHCGPERPCLCA4TACSTD2
Genes (24): FAM162A, TGFA, TACSTD2, QSOX1, TMEM45B, RHCG, DSG1, LYPD3, LYNX1, PERP, GJB2, TMEM54, ACTR3, TMPRSS11B, MAL, EMP1, PSCA, CLCA4, SIRPA, UPK1A, EPHA1, TENM2, CACNA2D3, FGFR2
